Paper: PMC6451846
Gene lists read by software from the paper's tables and supplementary files (Rummagene). Names were converted to human gene symbols, whatever the organism studied; row order is not kept.

Column: turkjbio-42-477.nxml--Antigen
Caption: μg of the specific antibodies or corresponding isotype control antibodies as shown in the **Table**  Antibody specifics for flow cytometric analysisCD29CD105CD73CD44CD106CD90CD45CD34
Genes (7): CD34, CD44, ITGB1, NT5E, PTPRC, THY1, VCAM1
